Gene lists read by software from the paper's tables and supplementary files (Rummagene). Names were converted to human gene symbols, whatever the organism studied; row order is not kept.

Genes (149): ACP5, ACY3, ADGRE1, AIF1, APOE, ARPC1B, BATF2, BCL2A1, BNC1, BST2, C1QA, C1QB, C1QC, CALHM6, CARD16, CCL3, CCL3L3, CCL4, CCL4L1, CCL5, CCL8, CCR5, CD14, CD2, CD300A, CD300LF, CD38, CD3D, CD3E, CD7, CD70, CD74, CD8A, CD8B, CDC25B, CIITA, CIMAP1B, CLEC4A, CSF3, CTLA4, CTSZ, CXCL10, CXCL11, CXCL13, CXCL5, CXCL9, CXCR6, DOK2, FADS3, FASLG, FCER1G, G0S2, GAL, GBP5, GNGT2, GNLY, GPR84, GZMA, GZMB, GZMH, HAPLN3, HAVCR2, HCK, HCST, HK3, HLA-A, HLA-B, HLA-DQB1, HLA-DRA, HLA-DRB1, HLA-DRB5, HLA-F, ICOS, IDO1, IFI27, IFI35, IFI6, IFITM1, IFITM3, IFNG, IL12RB1, IL15RA, IL1R2, IL2RA, IL2RG, IL32, IL4I1, ISG15, ISG20, KIR2DL4, KRT14, KRT6B, LAG3, LILRA5, LILRB2, LILRB4, LRFN4, LST1, MARCO, MELTF, MMP9, MT1E, MT1G, MT1H, MT1M, MT1X, MT2A, MYO1G, NKG7, PDCD1, PI3, PRF1, PSMB9, PSME2, PTPN7, RAC2, RUNX3, S100A7, SAA1, SAA2, SAA2-SAA4, SECTM1, SERPINA1, SH2D2A, SIGLEC1, SIRPG, SLA2, SLAMF8, SLC15A3, SOCS1, SPI1, SQOR, SUSD3, SYT12, TAP2, TBX21, TIGIT, TLR2, TM4SF19, TMEM150B, TNFRSF18, TNFSF13B, TYMP, TYROBP, UBD, UBE2L6, WARS1, ZBP1, ZNF683
Column: mmc2.xlsx-Sheet1-Table_S1_Top_150_weighted_genes
Caption: module were defined as exemplar genes that reflected the characteristics of the immune module (**Table S1**)  Table S1. Top 150 weighted genes

Genes (149): ADAMDEC1, ADGRE1, ADGRG5, AOAH, ARHGAP9, BCL2A1, BNC1, BTK, CCL23, CCL24, CCL3, CCL3L3, CCL4, CCL4L1, CCL7, CCL8, CCR2, CCR4, CCR5, CCR8, CD180, CD209, CD28, CD300C, CD300E, CD300LF, CD33, CD38, CD3G, CD48, CD70, CD80, CD84, CD8A, CEACAM21, CEACAM4, CLEC10A, CLEC4E, CLEC4G, CMKLR1, CRTAM, CSF3, CTLA4, CXCL11, CXCL9, CXCR3, CXCR6, DOCK2, EOMES, FASLG, FCGR1A, GBP5, GNLY, GPR171, GPR65, GPR84, GRAP2, GZMA, GZMB, GZMH, GZMK, HEPHL1, HK3, HMGA2, ICAM3, ICOS, IDO1, IFNG, IKZF1, IL12RB1, IL18RAP, IL21R, IL2RA, IRF4, ITGAL, ITK, KIR2DL4, KLK5, KRT6B, LAG3, LAX1, LILRA5, LILRA6, LILRB1, LILRB2, LILRB3, LILRB4, LILRB5, LTA, MARCO, MNDA, MS4A1, MYO1G, NCF1, NCKAP1L, NCR3, NFAM1, NLRP3, P2RY10, P2RY13, PDCD1, PDCD1LG2, PLA2G2D, PRF1, PTPN22, PTPN7, PTPRC, PYHIN1, RGS18, RHOH, RNASE2, RUBCNL, SAA2, SAA2-SAA4, SCIMP, SH2D1A, SIGLEC1, SIGLEC10, SIGLEC12, SIGLEC7, SIGLEC9, SIRPG, SIT1, SLA2, SLAMF1, SLAMF6, SNX20, SP140, SPIB, SPN, STAP1, TASL, TBX21, TFEC, TIGIT, TLR8, TMEM150B, TNFRSF17, TNFRSF9, TNFSF8, UBASH3A, UBD, VNN1, VNN2, WDFY4, ZAP70, ZBED2, ZBP1, ZNF683
Column: mmc3.xlsx-Sheet1-Table_S4_Top_150_difference_genes_in_immune_class_compare_with_non-immune_class_in_TCGA_training_cohort
Caption: The top 150 increased differentially expressed genes (DEGs) between the immune and non-immune classes (**Table S4**)  Table S4. Top 150 difference genes in immune class compare with non-immune class in TCGA training cohort

Paper: PMC7900642
